Gene lists read by software from the paper's tables and supplementary files (Rummagene). Names were converted to human gene symbols, whatever the organism studied; row order is not kept.

Genes (8): KCTD8, KDM6A, CDKN2A, NSD2, SPI1, TRAF3, MAF, ABHD17B
Column: cin-suppl.2-2014-049.nxml--GENE_A
Caption: In our identified SVs list, three known variations were recovered from PE sequencing data (**Table 2**)  Known and novel SVs associated with genes identified by SVfinderIGHCDKN2BCDC42BPBZNF287KDM6AKCTD8C9orf85

Genes (7): KDM6A, CDKN2B, IGH, CDC42BPB, KCTD8, C9orf85, ZNF287
Column: cin-suppl.2-2014-049.nxml--GENE_B

Paper: PMC4179644
